Source: Rummagene, which extracts columns of genes from supplementary tables. Genes are given as human symbols even where the study used another organism, and not in the table's order.

Genes (102): ABCC1, ABRAXAS1, ACHE, ACSM5, AFF4, ALAS1, ANK1, ATXN1, ATXN7L2, BAZ1A, BTBD8, CALCOCO1, CASQ2, COPS4, COQ2, CPT2, CPTP, CRADD, CRIM1, CTPS1, DCAF8, DGLUCY, DNAJC18, EPHX1, EPS15L1, FBXL4, FCHO2, FHIP2A, FSD2, FURIN, FUT8, GABARAPL1, GCLM, GLRX, GNAL, GPCPD1, GTPBP8, HERPUD1, HJV, HMBS, HMGCS2, HOXA4, HOXA5, INTS7, KDM2A, KLHL31, LARS2, LIMK1, LMOD1, LMOD3, LMTK2, LRRFIP1, MAFG, MAML3, MCM8, MFSD6, MINDY1, MLXIP, MNS1, MOB3B, MRPL35, MTMR4, MYOT, OGT, OPHN1, PDK2, PHLPP1, PIK3C2B, PLIN3, PNPLA7, PPIL1, PRMT1, PTBP2, QRSL1, RALY, RFX7, RIOX2, RNF213, SEMA6C, SLC12A6, SLC43A1, SLC7A6, SMG1, SOX13, SP1, SPOCK1, STX3, SYPL2, TMEM123, TULP3, UBALD2, UBE2G1, UBE2O, UBR4, UBXN7, UCP3, ULK1, USP15, USP3, VDR, YPEL1, ZFAND5
Column: mmc6.xlsx-Muscle_Fasting_vs_Control-Unnamed_1; mmc6.xlsx-Muscle_Fasting_vs_Control-Unnamed_8
Caption: with fasting in LBW men, while 134 transcripts changed with fasting in NBW men (**Table S5**)  Table S5Transcripts with significant changes (FDR corrected, q < 0.05) after 36 h fasting compared to control study (12 h fasting) in skeletal muscle from 8 NBW and 8 LBW men

Genes (95): ABCC1, ABRAXAS1, ACHE, ACSM5, AFF4, ALAS1, ANK1, ATXN1, ATXN7L2, BAZ1A, CALCOCO1, CASQ2, COPS4, COQ2, CPT2, CPTP, CRADD, CTPS1, DGLUCY, DNAJC18, EPHX1, EPS15L1, FBXL4, FCHO2, FHIP2A, FSD2, FURIN, FUT8, GABARAPL1, GCLM, GLRX, GNAL, GPCPD1, HERPUD1, HMGCS2, HOXA4, HOXA5, INTS7, KDM2A, KLHL31, LARS2, LMOD1, LMOD3, LMTK2, LRRFIP1, MAFG, MAML3, MCM8, MFSD6, MINDY1, MLXIP, MNS1, MOB3B, MRPL35, MTMR4, MYOT, OGT, OPHN1, PDK2, PHLPP1, PIK3C2B, PLIN3, PNPLA7, PPIL1, PRMT1, PTBP2, QRSL1, RALY, RFX7, RIOX2, RNF213, SEMA6C, SLC12A6, SLC43A1, SLC7A6, SMG1, SOX13, SP1, SPOCK1, STX3, SYPL2, TMEM123, TULP3, UBALD2, UBE2G1, UBE2O, UBR4, UBXN7, UCP3, ULK1, USP15, USP3, VDR, YPEL1, ZFAND5
Column: mmc6.xlsx-Muscle_Fasting_vs_Control-Unnamed_4

Genes (32): ANK1, CASQ2, CRADD, CRIM1, EPHX1, EPS15L1, FURIN, GCLM, HOXA4, HOXA5, KLHL31, LARS2, LIMK1, LMOD1, LMTK2, MAML3, MLXIP, OPHN1, PDK2, PHLPP1, PIK3C2B, PTBP2, QRSL1, RFX7, RNF213, SYPL2, UBE2G1, UBE2O, UBR4, UBXN7, ULK1, YPEL1
Column: mmc7.xlsx-C-Unnamed_8
Caption: men after the control study, and of 34 CpG sites after 36 h fasting (**Table S6**)  Table S6SAT and muscle DNA methylation of selected regions in LBW and NBW men, after fasting and control studies

Paper: PMC6796584
